Paper: PMC10049998
Gene lists read by software from the paper's tables and supplementary files (Rummagene). Names were converted to human gene symbols, whatever the organism studied; row order is not kept.

Column: 42003_2023_4708_MOESM4_ESM.xlsx-3e-Unnamed_0
Caption: RNA-seq data is deposited in Gene Expression Omnibus (GEO) with the accession number GSE**1**  Supplementary Data 1
Genes (11): ACTG1 ANXA4 B4GALNT1 CD99 CLIC1 CLTA FTH1 HECTD3 HNRNPA2B1 MIF VDAC2
